Paper: PMC9666344
Gene lists read by software from the paper's tables and supplementary files (Rummagene). Names were converted to human gene symbols, whatever the organism studied; row order is not kept.

Column: 787_2021_Article_1805.nxml--Unnamed_0
Caption: There were significant differences between the study groups in psychiatric diagnosis categories F3 [χ2(**4**]  Psychiatric diagnosis according to ICD-10 classification of the patients per groupNF1F2F3F4F5F6F7F8F9
Genes (7): ATP5PF, F2, F3, F5, F7, F8, F9
